Paper: PMC12721125 (part 74 of 164)
Source: Rummagene, which extracts columns of genes from supplementary tables. Genes are given as human symbols even where the study used another organism, and not in the table's order.

Column: peerj-13-20467-s006.xlsx-c5_go_v2023_2_Hs_symbols-Unnamed_203
Genes (824): SHANK2, GPSM2, NUDT12, PINK1, RAB6A, NPC2, EFNA1, FCHO1, GPHRA, MEIS1, CLN8, FGB, ATL3, ITGB1, VASH2, GSK3A, CDH5, EIF2S2, MPP2, MACROH2A1, SLC43A3, KLF4, FTH1, S100A8, IL10RB, FANCA, IP6K2, KCNMB2, CARTPT, MEF2D, NFE2L2, IGF2BP2, FGFBP1, CHCHD10, MARCHF8, CATSPERZ, SIDT2, ITPR1, CD200R1, EDNRA, EML4, DDAH2, ZFX, CPOX, PCSK5, OAT, KANK2, RNF113A, STEAP4, PTPRK, RIPK2, ECT2, MAGI2, STIMATE, TBC1D13, PODXL, HTRA2, SYT2, CABP1, TBC1D22A, HILPDA, CRY1, SEPTIN10, CYFIP2, IGFBP1, PALM, PDE4D, FLRT3, CFTR, PUM2, RTP4, DIO2, NOL3, CXCL8, NF1, NPAP1, CHRNA3, CAV3, RREB1, KIF5A, CCDC182, THBS1, TMOD1, ELOVL5, ZDHHC2, TSN, INCENP, NKX6-1, THUMPD2, PYGO1, CHRM1, MBTPS2, SHOX2, FBLN5, FKBP1A, CXCL10, SEC23A, SKAP1, PIAS3, RASGRP3, AMN, EEF1AKMT2, SCAP, BST1, HAPLN4, MAP2K3, SOCS3, RNF168, NDUFB1, MAPK7, HSPA8, SERPINE1, CDC42EP4, MTMR9, SPATA2, SYT17, FOLR1, CACNA2D1, BTK, TUBB, MYL11, LRCH1, UCP1, CTR9, WNT9A, FLCN, GATA2, VTCN1, PRDX2, PARK7, DNM3, PLA2G6, GABRA4, FBXL20, LPL, SBF1, EFNB2, FFAR2, GPX1, RALB, EVI5L, MED30, DUSP10, OR1A2, NEK5, TRIB1, CLP1, SUN1, VSNL1, NUMA1, RAB11FIP4, GPLD1, ZDHHC7, DDAH1, GRM5, TERF1, CDC25C, GPNMB, CXCL12, CYP1A2, TAF1B, HPSE, ZC3HAV1, DHFR, MAPK6, KIR2DL4, NR5A1, DROSHA, PASD1, F2, EIF2AK3, PIK3IP1, EPHA1, GAS2L2, TLR2, NUMB, GRHL2, CLCA1, CARM1, PRELP, NLRP3, PRKD1, TJP2, CYTH1, GNMT, FGF9, UBLCP1, NETO2, RAB27A, TEX2, PPP1R8, TNFSF14, PRLR, IGF2, STXBP3, PIK3R5, LAT, FAF1, SELENON, DLX1, CX3CL1, NDUFB8, PPARGC1A, SLAMF7, IL12B, BLOC1S3, PARP1, BNIP1, DET1, NRXN2, SLC18A2, WDR91, ZFP36, CAP2, OGT, FEZF2, SLC16A1, CCR9, EXOC3, PRICKLE1, DDX17, NRCAM, RAB10, SOX14, MT-ND4L, RPS18, PPBP, PRKCH, CTNNA1, HNRNPK, SNX11, DAG1, ELANE, RAB5A, ENC1, SMG1, INSR, KLF5, GDNF, H1-7, CEACAM3, SYT4, HSPB1, GNA13, SESN2, STK10, FAM50A, GRIA4, IFNA14, HLA-DQB1, CYLC1, RGS4, PDCL3, SYP, ISYNA1, DCLRE1C, HLA-DRB3, SH3BP4, DOC2B, CAV2, PPP4R3B, GLYCTK, CRLF2, CACNA1S, EMID1, HTR2A, SEPTIN6, ZNF385A, RB1, SEMA4A, NMD3, KAZALD1, GUCY1A1, XBP1, CDKL3, ITGB8, ITGA5, PRKAG2, VTI1B, HOXA2, MGAT5, FN1, FGG, USP2, TAL1, ILDR2, PGLYRP3, IL13RA2, UBAC2, B3GNT7, UCP2, CDKN1B, COLEC12, CARD18, KLF15, SLC15A4, CD27, PRKACA, ASMT, SLC5A7, FBXL2, PRKCQ, AZGP1, NUF2, ROCK2, HAVCR2, STYX, GIP, NCOA4, PSTPIP1, DEK, MAEA, MITF, CAMK2B, OR4A16, RALBP1, GALR2, CASR, HLA-DQA2, LGALS1, CCL22, TPRN, DOCK4, FGF17, PIK3R1, TGFBR1, IL1B, HTR3D, EIF4EBP2, DSPP, ZNF830, WNT7B, RBP1, CSDE1, IFT38, SYNJ2, LCMT1, SYCP2, SEMA6D, HLA-DRB1, KCNE5, CHRNA10, RORA, PSMB10, E2F1, DYNAP, RIPK1, HKDC1, LCE1A, KCNA1, PRKCZ, PTP4A3, DMBX1, CCDC61, OR2T27, CDK17, IFNA2, CDC14A, VIP, SARAF, SMN2, FBXO28, WNK1, CLMP, BCR, VIL1, CCL21, ST8SIA6, HSPA1B, WDR45B, P2RY12, CLIP3, CXCL2, CXCL13, PIP4K2C, TSPAN32, SLC6A16, VPS13A, PRIMPOL, EPHB2, DOLK, SLC16A10, PDCD10, IFT88, KDELR1, NR0B1, EVC2, RAD54L, PIK3C2A, DGKH, CBX3, TEX15, COL4A2, YWHAZ, MOV10, KCNH2, VEGFC, NPM3, LYN, NLN, GATA3, CASP1, CYP27B1, MTLN, FGFBP3, CDK5RAP1, SLC44A4, GLI2, GRB7, CDC42, CXXC4, TIFAB, HMGCR, FASN, CLRN2, CTSA, TBC1D2B, MEN1, ATP8B2, COX15, ERN1, ERBB2, SLC12A5, ZFYVE19, CDC20, BORCS5, DNAH7, TRPV6, EXOSC4, GRM7, IGL, QPRT, TIMP1, IL1RAP, TOB2, RASAL3, WDR4, CD33, BDH1, RRP9, CLEC12B, KCNAB2, PRDX6, CLTB, MYD88, GATA5, REPIN1, RAB44, GABRB1, PDPK1, KIF18A, MAP2K5, DRD2, NGF, PC, SPART, PHB2, SFRP2, HDAC7, ITGB3, SYT15, NBN, MED21, EGR3, S1PR1, CD44, GRIN2D, RANGAP1, SMAD3, GDF6, CCL3, TBCD, INSYN2B, SLIT1, PRKCD, CISD2, MT-CO1, TRIM45, FOXN3, TET1, SLC27A4, PDE11A, HNF4A, STX17, TP73, TBCC, MYL3, MBTPS1, SOSTDC1, SEMA5B, TAF11L11, SYT11, ILF2, TNF, HAAO, H1-1, DECR2, CYP4F8, PLCE1, SLX1A, TRAPPC5, COL15A1, LPAR1, PPP1R11, ILF3, MLH1, LIF, NUP62, DNAH1, TENM2, NOTCH2, GNA11, MICU2, EPC1, GUCY2C, TRIM28, SDHC, RPL24, LY6G6D, VAMP4, TEX11, FOXP4, HLA-C, INTS5, IFNL4, TUBG2, DND1, HSPA5, CASP9, SLC16A7, CCN3, HMGN2, KLHDC1, KAT5, BMPR2, CYP7B1, SIX1, THAP1, GH1, USP9X, CSF3, LILRA4, SREBF1, SCRIB, UVRAG, LEP, CSK, RARA, RYR2, HOXA11, HFE, DLG1, CDC6, YTHDC2, RAPGEF2, SLC7A11, CLTC, FGR, GNB1, LILRB4, EIF2B5, SLC25A31, KLRC3, PRKCE, SPATA18, TP53INP1, CLEC4M, GRB10, MMP11, KCNK2, NEIL2, CCDC32, CRABP2, CCDC8, IL18R1, F11R, RPA1, FREM1, PIP4K2B, EPPIN, SRPX, EDNRB, MTBP, KARS1, GPRASP3, NCS1, TRDN, PML, GPR4, CC2D2A, EBPL, TRADD, DENND1B, RPGRIP1L, H3C12, HCN4, FAR1, S1PR3, PLCB1, KCNJ3, INHBA, POFUT2, SFN, MICOS10-NBL1, VPS4A, TNFSF4, PDX1, RNF26, UBE2QL1, MYO3B, PTK2B, NUP160, PTH1R, USP6, RARB, CFAP91, S100A9, SERPINE2, LARGE1, IFNB1, NDRG1, PIK3CB, CEP85, LMTK2, WDR6, MAT2B, KAT2B, SOX11, PIN1, FAM91A1, MED28, EHMT2, TTN, TP53, CLEC5A, PMAIP1, FKTN, DDX3X, DHX9, LEF1, KIF14, CDK9, TMEM50B, PPP4C, PIBF1, PKD1, CHUK, GHSR, DNAJB9, EME2, DCAF12, SRPK2, SS18, CTDNEP1, DLG4, HS3ST3B1, IFT122, KIF7, CANT1, STX4, P2RX7, RC3H1, SLC16A12, CHMP1A, TNP2, TREM2, MAPK1, PGLYRP1, TMEM131L, FOXO1, RUNX1, ULBP3, GPHRB, STK3, SDC4, LATS2, TPRG1L, IGF2R, RAD18, OLR1, THOC5, RRAGC, CDC27, RFX3, NOTO, ZBTB7B, IER3, MAPRE1, DSCAM, CFAP100, EZH2, DNM2, NANOS3, NME7, BECN1, HUWE1, PLD1, SLC45A3, LEMD3, PMEPA1, KITLG, RAD51C, SEMA7A, CCL13, PEX14, ENPP2, CROCC, STPG4, TXN, SRCIN1, RBPJ, ZAP70, RAB3A, EEF1AKMT4-ECE2, COL3A1, MFSD2B, DLL1, GAS2L1, FOXJ2, SAMD4B, ST6GALNAC1, LRP6, TMED2, CLRN3, PAFAH1B1, PIK3CG, NEFM, UCHL5, KCNA10, TNFSF10, CSNK1A1, LGALS9, PCDHB15, KIAA1614, CDK16, SEC13, PFKFB2, CRHR1, OPRK1, RPS6KB1, DNAJC2, LARP1, FOXC1, TBX4, USP49, IL6R, WT1, CYFIP1, GPR55, PPP3R2, CPXM1, NINJ1, PSEN1, FBXO45, CDKN1C, GBA1, PMCH, ECE2, RACK1, MMD2, MAML3, HOXA5, CNOT2, PAG1, FXYD3, PHACTR4, RAET1L, NIBAN1, TTC21A, MTTP, SNRPC, MTURN, CYP2A6, OR4D5, USP22, DAB2IP, EGLN1, MCOLN1, EFEMP1, SPTBN1, DACT1, SPDL1, CEBPD, RHOBTB3, SIGMAR1, MAPK10, DAPK3, RAB7B, OPN4, KIT, SPAG9, JAK2, ETV5, CRK, KCTD19, IL12RB2, CCL5, BICD2, RBP4, ODAD3, NDP, MDK, TH, SUCLG2, IRS2, IL10, GNA12, CAPN5, OR2M3, CCNG2, GFRA3, FOXD4L4, RAB40B, STAP1, DSCC1, FOXF1, FYN, FSIP2, ISL1, CRP, SIPA1L3, CRYZL2P-SEC16B, ITGB6, EPHB1

Column: peerj-13-20467-s006.xlsx-c5_go_v2023_2_Hs_symbols-Unnamed_204
Genes (831): DPH3, DGKQ, HOMER1, SEMA3A, CYP4V2, EFNB3, PANK2, FMN1, IFT140, NIN, IFNB1, GIPR, IFI6, SERPINE2, GUCY1A2, CNTROB, PARK7, CAT, TBC1D22B, SESN3, RGCC, THAP4, GPR155, B2M, PDK1, UIMC1, CLCF1, ZBTB7B, NSA2, FAM50B, GABRA5, HTT, SIRT3, EMP2, HS3ST4, CD46, IL13, CARD6, FOXJ1, CBX4, MMP9, EIF2S3, NDC80, EML5, NDRG1, PRKCA, ITGA3, TCF15, CCL7, DDHD1, BORCS6, HCRTR1, NR5A2, TAF11L12, ITPK1, TLR4, CEP97, CYTH2, RRAGD, CPXM2, SFTPD, ASPG, TRIP11, PRKN, CDC34, TRAF1, DAB2IP, CSNK1D, EFNA1, CXCL3, SUPT16H, GBX2, DCLK1, EPHB2, CCDC63, MSH2, WDR59, FCN1, LILRA5, SEC16A, CTSA, ILF3, DEGS1, HTRA4, ZFP36, OPN5, WNT5A, NR3C1, LARP7, HBS1L, PLEKHA4, GCLC, IHH, WIPI1, ST6GALNAC5, KDR, KITLG, CCNH, SLC9A1, TEK, NPM1, PSTPIP2, PLD2, SLC1A2, GSS, COPS2, PPP1R9B, HTRA2, CAPN6, NIPSNAP2, TSNAX, NBAS, EIF4G1, GRB14, DNASE2, DDB1, CNOT6, NPBWR1, BECN2, GLI2, TMEM87A, KLHL25, SYCP2L, PDGFA, SELENON, CCL14, CST7, CHST11, XBP1, SETD3, SDE2, GEMIN2, CRHR2, DAAM1, HNF4A, UNC13A, ITGBL1, HAPLN4, GSK3B, TESK1, CBR1, PBK, FBXO7, E2F2, SUCNR1, PAWR, ELOVL6, FOXL2, THBS1, EGLN1, SLC45A4, SRGAP2, SMG5, SLC16A8, TNFSF11, LGI4, IL12RB1, CXCL11, PIK3R2, LPAR4, RC3H2, SOX8, YWHAG, KLRC4, RASGRP4, FOXD4L5, MMP14, HOXA13, EEF1AKMT3, ERN2, HOXA3, SELENOS, IL18RAP, OR2M4, CYP7A1, EXOC4, FOXO3, ENPP3, PINX1, TRIB2, RAB21, KDELR2, TREX1, SPATA19, DTL, SUFU, CAMK2D, PTPA, CD4, PIAS4, GPSM2, IVNS1ABP, CCL3L1, ST8SIA2, RDH10, FAR2, PHF10, RDH11, RALA, PLCB1, NDUFB10, CASP10, LTA4H, NPHP3, TJP3, RRS1, MCOLN3, HSPA8, LRP1, FAP, CYBA, DCAF13, COL4A1, HDAC7, CYB561D2, TRIOBP, PARP9, CDK5RAP2, RELN, MACROH2A2, PFKM, SPICE1, POPDC1, OR1B1, EPHA10, GAS2L3, GRM8, NAAA, DRD4, FANCD2, FGF18, OR4A47, SLX1B, PRPS1L1, MYL4, P4HTM, NKD2, PICALM, MYH10, KCNJ4, RANBP1, CNOT3, EDN1, FOXG1, HMGN3, PTPN6, CLTC, PPT1, DPEP1, PEAR1, MMRN1, DHFR, SHH, RPS3, TEX19, LMNA, PRKCI, KLC3, KLHL41, LBX1, EDEM1, HSPB7, OS9, TPPP3, CHRNA7, IL17RA, BDKRB1, GATA4, TP53INP2, UBAC2, MEP1A, IFNA16, DAPL1, RAB3B, YKT6, ZC3H12A, UBASH3B, MEGF10, CDK1, MORC3, SLC22A13, TBC1D3, TAFAZZIN, RNF170, IL1RAPL1, TH, CDK18, TWSG1, RPL26, TBC1D14, CRTAM, CDKN2D, KISS1, SLC16A10, ZBTB1, SBF2, RAB40C, TIMP2, SLC16A2, PRICKLE2, RASSF2, NPHS1, MT-ND5, DNPH1, RAMAC, ILRUN, MAPK10, CFAP97D1, LILRB1, B3GNT8, GPS2, CUL3, SLC5A8, KIAA0753, CLN3, MAMSTR, PRL, CYP1B1, DEK, NLRC3, KCNF1, GRIN3A, ZRSR2, CDC37, LZTS1, H1-8, DOCK4, SEMA6A, HRAS, SEC23B, VILL, ELF1, PRKD1, S100A9, SOCS4, TTC21B, SLC28A2, CDC42EP5, DDX18, INO80, TUB, RHOA, NDP, CYFIP1, KCNMB3, GPR42, FBXO4, IFNG, CDH4, POGLUT1, CDKN2B, PRG2, EXOSC5, PLCB2, CXCL16, SLC6A1, LIF, MAP3K13, SYT7, RAB9A, NLRP4, RB1CC1, LGALS2, PPP2CA, CCL23, FKTN, PXN, GLI3, TCIRG1, PDE3B, ECEL1, RAB14, ZP1, ZBTB16, STK3, RAB4A, MAPRE3, ISL1, PYGO2, SPART, NOS1, GNG8, CDC42EP1, MECP2, RADX, GATA3, GCG, CD22, CD177, BDH2, EPO, IL2, SNRPD1, PTPN2, CYLC2, UBE2R2, THAP11, OR2T29, MTERF4, NEK6, LAX1, MYD88, RELCH, NLRP12, SEMA7A, SLC46A1, DNHD1, TRPC1, DFFA, TPBG, SFRP1, GRHL3, LIPA, FREM2, CTSB, MEF2A, CALM1, FMO1, CLECL1, CASP3, HSPBP1, NDUFS2, INIP, CASP1, GUCY2D, SLC10A1, EFHC1, NABP1, NUPR1, NES, SYT4, PDK3, PKD2, GRIA1, SEPTIN7, KCNAB3, CD274, DLL1, RNPC3, IL11RA, SEMA5A, LBX2, CLTA, TAF1C, OLA1, GABRB2, IGF2BP3, EPHA4, GRM5, CDC7, RARA, CHRM4, HDAC1, F2, PPP1R12A, TP53, RIPK3, PCDHB16, DAG1, PDE2A, DENND1C, NME9, MAP1A, FNDC3A, PDZK1, KIF5B, RBP4, DPAGT1, SDHD, SMPX, LY6H, CLCN6, GNAQ, GRIK2, CMA1, HTD2, FGFR1, REV1, LCP1, DST, TUBB1, DLX2, FSHB, CACNB1, FBXO3, IKBKE, ODAD4, HMGCL, FIBP, MBTPS2, PRPS1, STK39, HTR3E, VPS11, MED31, PF4, CDKL5, TRAF6, NUP62, EXOC1, DNAH8, GNPDA1, FGG, NGFR, NUP85, KCNIP1, TFAP2C, CYP26B1, RNF111, TULP1, SARNP, EDNRA, HLCS, LIG4, MIF, TRPA1, TNF, SEPTIN12, MCCC1, MYL2, OR4D6, FXR1, CFAP126, PPP4R2, DCTN1, NRXN3, MEIS2, ATP8B3, H3C13, SNX12, SERPINF2, UBE2D3, NCK1, CHMP2A, ZFHX3, SYT12, ATM, EMSY, TULP3, FNIP2, EVL, OTC, CDK17, DNAH17, FOLR1, RAB27B, RNF125, AMPD1, RASAL3, SLC4A7, ECT2, ITGB8, INPP5E, COMP, ITGA8, PLS1, OTUD3, S100A10, COL18A1, MICAL1, SLC1A1, QTRT1, EIF2D, TBCD, MAP1B, CDC20B, PKN1, KIR2DS2, SRF, LPA, SRP14, CIB2, CCL3, BRAF, IFT56, DNASE1, SPG11, TIMP1, HERC3, BST2, TRAPPC6A, NDUFB9, COL4A3, UBB, IRAK1, IL36R, SUN2, PGLYRP2, ZFYVE27, DLL4, CDH1, CCN4, MEPE, MAPK8, CX3CR1, MTTP, DSN1, CYP8B1, USP51, THOC6, CAVIN3, PIK3R6, CEBPE, CR1, FOLR2, CFAP97, DOCK5, RAB11FIP5, CACNA2D2, PALS1, SYPL1, YTHDF2, VEGFD, DACT1, NFE2L2, COX17, DCAF1, KIF18B, GPR15LG, PER1, MFN2, HSD11B2, SS18L1, FKBP1A, SLC12A6, WNK1, CASTOR1, CXCL9, CDC42, LCE1B, INTS6, MTOR, NUDT16, KEL, IRAK4, PIK3CA, FXYD4, PRKACB, CRB1, DLG3, FKBP10, EPOR, ELK3, SLC25A4, CKMT1A, SOX10, RUNX1, PRKD2, TRPM2, NRXN1, CPQ, IGFBP5, MCOLN2, GAS2L2, STT3A, SPATA7, MTMR2, CHID1, VAMP2, GNA13, CLK3, THUMPD3, EIF3A, KIF15, ZMYND10, PRKDC, SLC6A17, DNMBP, GRAMD2A, POLA2, KCNA2, RPS19, CSF2RA, CAPN5, SYK, PTK2B, CYB5R4, IER3, S100A8, CC2D2B, CAV1, KLF5, MT1A, RUBCNL, DPY19L3, CDON, IMPACT, STAP1, YWHAB, CX3CL1, HLA-DRB3, KIF9, S100A12, TNFAIP3, LACTB2, HDAC8, HOXB13, PLCG2, DICER1, TGFB1, UGT3A2, S1PR1, CRYAB, KCNK4, MAS1, HTR2B, CHMP1B, KANK3, NOL3, UCP3, DDX3Y, MOV10L1, HSPB8, CCL2, FOXQ1, SYT17, FZD9, PPARG, CCRL2, CEACAM4, FOXO4, WDR5, PI4K2A, IFT38, FBXW7, DHDDS, EFNA2, JAG1, CSF1, GPHRB, DMRT1, EDNRB, ITGB1BP1, NIT2, CASP4, CARD11, DTX1, CLEC2A, PCNA, RASSF5, SCARF1, HLA-DRB1, HLA-DQB1, CARD8, FFAR3, ERBIN, SYT2, MRE11, RFX6, SUPT6H, ZFYVE26, PRKAA1, KLHDC10, CD209, RAC3, PDCD10, MCL1, KAT6A, PRKCD, NONO, JUP, GJA1, GIP, CLSTN2, IQGAP1, PIP4P1, FADD, MICU3, CAMSAP3, CCDC34, SLIT2, VAMP8, BMX, RIC1, MAP2K7, SLC7A7, WAS, PIP5KL1, PACSIN1, IFNLR1, RPL38, UGT1A1, CDKN1C, TRIM38, VEGFA, DOCK7, SMAD4, MELTF, PLCE1, HLA-DRB4, SPHK1, CYP27C1, CEP89, EVI2B, CRPPA, YAP1, NOA1, FBXW8, PIN1, DAPK3, FHOD1, GRB2, RPL10L, SLC16A13, PIP4K2C, USP27X, SEMA3E, PEX2, EMILIN1, GPR65, PARD3, PDCD6IP, RTP5, MLLT6, TDG, GPC3, HAP1, BLOC1S6, FGF12, VAMP7, PPP4R1, NLGN1, SLC4A11, FOXC2, IGBP1, BIRC6, SHANK3, PPARA, MMP12, FGFBP1, STC2

Column: peerj-13-20467-s006.xlsx-c5_go_v2023_2_Hs_symbols-Unnamed_205
Genes (834): ROMO1, IRF1, NUDT16L1, SLC26A7, USP8, RRP8, ITGA1, LMBR1L, KAT6B, DPM2, TIMP2, SIPA1L1, DSTYK, FLRT1, FFAR4, RSPH4A, CHST2, PGLYRP3, HLA-DRB4, SOX13, SLC16A9, OR4D9, PIP4P2, GAK, NCOA2, SPP1, MMP2, CLEC4D, PSAP, SMTNL1, COPS3, IKBKE, DDIAS, FBXL22, EPO, CORO1A, PRKAA2, CLDN3, RASGRF1, GUCY2F, SERPINB3, DAB2, SLAMF1, CASP6, NR0B1, CCDC38, NDUFB11, CFL1, NPM1, FCN2, STX4, CXCL17, NLGN2, PANX1, EXOSC10, NCK2, POMC, FGFR2, FGF19, ODF2L, FBL, PDK2, CEP97, MFGE8, DHX36, PLK2, SLK, DNAJA3, IL2, PDE5A, SEMG1, SYK, ISLR2, SYT3, CARD9, GIT1, GPER1, DNAAF1, SLC5A9, FRMD4A, SERPINB1, STK4, DAGLA, CEACAM5, LTC4S, MMP13, CLSPN, FLII, TCAF1, GRP, IL10, TESK1, GJD4, PHB1, PINK1, RPS6KA2, TBC1D15, GJC2, FOLR1, GABRA1, CLDN1, REC8, WIPI1, FURIN, CORO1C, PCSK9, CDX1, IL27RA, IFNA17, PTK2B, CDK18, ITGB1, DHH, RPS2, PEX5, CLN3, FCSK, PSEN1, LGALS9, NEUROD4, IL18, PDE6B, CCNI, CTNNA2, USP29, LILRB2, ZFP36L1, GRIPAP1, TRPM4, SCARB1, GRIA2, OXSR1, CAPN7, HOXA4, CTSC, SCAMP1, EZH2, ZDHHC1, TPCN2, C11orf65, DCAF11, RSL1D1, HSPB1, KLK3, PLA2G1B, MAP1B, CLXN, HERC4, SVIL, DRD2, ZBTB16, SLC9A1, GBA2, DFFB, NDUFC1, GJA5, ENPP6, DLX3, IFFO1, MFNG, CASTOR2, CPSF3, SLC47A1, MRM1, NLRP6, KIF22, CNKSR1, EXOC3, GRSF1, SYT2, SLIT3, LRP5, PRKDC, DUSP1, SWAP70, KCNJ5, DCDC1, COL1A1, CRYZL2P-SEC16B, QTRT2, EPRS1, SPIRE1, TTLL1, EIF2S3B, MAPK11, CALM2, RDH12, TBCE, INPP5K, CFAP157, PLS1, CRB2, SCLT1, PTPRC, YWHAE, HTR2C, FKBP1B, SPEN, MED6, RAB5A, KLRC4-KLRK1, SMAD7, NOAZFP, TWF1, PACSIN2, PTPN6, SEC16B, TP53BP1, NMNAT1, LCK, GATA6, CCL15, EIF2AK1, DNAH2, DMD, YTHDF3, CX3CR1, DAP, CYFIP2, GIPC1, BIRC7, ITGA2, PHB2, FXN, EGR2, JAK1, CYP2E1, ERBB2, LZTS3, CCNA1, BACE2, STRADB, MAP3K10, KDELR3, DDX19A, PPM1F, THNSL2, HLA-E, RIDA, NCBP1, FGL2, LHX2, CR2, TBXA2R, EDN1, CPZ, EEF2K, MAPK9, GATA4, CYP20A1, EPHA2, CDCA2, PTS, CD1D, IFI27, CHMP1A, DDX4, SGCB, LMO4, BTN2A2, TNP1, KIF16B, ERBIN, ESF1, NPBWR2, PPP2R1B, KLRC2, SGO1, INO80, CASP2, DTL, HDAC6, WDR5B, ZAP70, LCE1C, NOL3, CCL8, CSF2RB, SUPT7L, DOCK11, PIAS3, ICMT, MAPK1, GRXCR1, JAML, KLF4, GEMIN4, MELTF, GAS6, CNMD, IKBKB, GPS2, ST6GALNAC6, DRP2, RETREG1, SLC1A5, EVI5, RAB9B, KANK1, SLC6A18, UBE2G2, CCR2, WASF2, GNB1, FOLR3, TAF11L13, TNFRSF1A, VEGFA, PRDM7, LGALS3, STAMBP, SLC4A3, ITPKB, CAPRIN1, EMILIN2, LILRB1, ZC3H8, DOK2, HIPK1, BEST1, CAMK2G, DRC2, ZEB1, UBE2B, LYPD1, RNF175, SERPINF1, WIPI2, MYL3, DGKZ, CXCR1, KIF5C, IRAK3, CD63, MINAR1, ATP10A, PKLR, CTSB, NUSAP1, FREM3, TRIB3, TNR, ERCC4, ZBED3, MCEE, FLRT2, POLDIP3, BORCS7, CNGA1, SERGEF, TLCD3B, ZP2, ITPKA, TCTA, CCL24, PACS1, BNIP1, EXOC6, SMAD6, CAV2, IMP3, SOCS5, CDIPT, STT3B, KLHDC2, DCLK2, PRKACA, B3GNT9, DBF4, DNAH9, RNF207, HSF1, MAPKAP1, EMC10, FKBP11, KIAA0319, NAAA, HDAC2, SYCP3, USP1, FOXN3, CDC6, PRR7, HTRA2, TAF1L, MOSPD2, PRKCE, IDE, TRAF2, SLC6A11, PELI1, NOL9, PRKG2, SNCA, TP53, SGSM1, TFAP4, EIF2S1, TAMM41, UBE2S, CSNK1E, PLD1, NDUFS2, HTT, RHEB, CXCL5, PDE12, NUDT4, KCNIP2, SAA1, PDPN, CACNG1, THOC7, KCNA3, AMPD2, MSH3, WFS1, NLRC4, TBC1D30, TSHZ1, CSMD1, NOVA1, DNASE1L1, DGKD, IFNW1, H3C14, CNOT6L, NOB1, TRPC3, MAPK8IP2, IL1A, GPR45, ZPBP2, CDK2, ITGB3, KIFC1, SMG6, SLC16A14, HLA-DRB3, HLA-DQB2, RASGRP1, HPCA, SGCA, RAB18, CBX5, HOXA2, MCIDAS, MPC1, FOXN1, TRPM1, KCNMB4, TSC1, TIMP3, RAB4B, LARGE1, FASN, NSUN5, NOTCH1, PARP1, PLEKHG1, GPR18, YBX1, ENG, ITGAM, ZC3H12A, GNPDA2, KCNA5, TIPE2, IRAK2, DAG1, NPNT, EPHA7, SPPL2A, DLL1, PARD3B, DLD, NEK11, BLZF1, SNRPD2, CRK, RFX4, EDNRB, EXOSC6, SERPINA12, DOCK10, TREM2, NCKAP1, TDP2, MEIS1, RB1, SCN11A, CKMT1B, CD47, GCK, CRYGB, FAF1, PKIA, HCK, CDH5, IFNL1, SLC10A2, CYP7B1, EFNA3, H4C1, SPI1, SS18L2, GUCA1A, DPY19L4, NLRP2B, CLTB, CFAP97D1, LYN, GRAMD1A, P2RX7, MCPH1, LMNB1, CNFN, MT-ND6, EEF1AKMT4-ECE2, TUBB8, CNOT4, CBR4, CCN5, VEGFB, VAMP8, LDLR, IL13, FKBP8, PIK3R4, DUOX1, GABRA6, TRIM28, PASK, MMRN2, EFNA2, EML6, TACSTD2, PLK1, ASXL3, CDK12, FBXO30, ATP8B4, SPG11, FAXDC2, SHC1, CASZ1, NAGA, CUX1, COL4A2, RARB, TRIP11, KCNK6, PDCD1LG2, KCNG1, SLC16A12, CETN1, DACT1, KCNA1, PKN2, P3H1, SLITRK6, PGLYRP1, SLC46A1, SH3TC2, MAFB, SRI, RBBP8, SLC12A7, MERTK, NKD2, MYOCD, SEMA6B, CLEC4A, POLR1B, CDKN2A, CBLL1, HMGN4, CXCL12, DNAAF19, SYT13, RGN, BECN1, PLCB3, FBXW7, MT1B, VPS28, PDGFB, EIF3E, SERPINF2, NSUN2, UGT1A10, COX4I1, SRGAP2C, RAB29, PPARG, S100A10, TRPV4, ENDOG, PXDN, DLG5, SIRT4, CASK, GSPT1, S1PR1, DDHD2, FEZ1, DAGLB, PLPP3, CDCA8, CYP1A1, BHMT, NOS1, SHMT2, FGF13, CEBPG, CDH1, DCUN1D1, INPP5E, CEACAM1, MMRN1, ELF2, PRPS1L1, PPP1R12B, TLR6, SMARCA1, MEF2A, MTNR1B, GUCY1B1, GLMN, INTS6L, DAXX, KIF11, TUBA1A, SEMA4A, IFT172, LRRN4, RTF1, LATS1, CLIC1, NEK7, CBFA2T3, PRKCG, DEGS2, GABRB3, TGFB1I1, BRSK1, CDKN1A, HMGCLL1, PRMT1, LRP6, RALB, MYL5, SNX13, CSRP3, TBC1D25, KCNB1, REN, GRIK3, RPL26L1, SYPL2, MS4A1, UNC13B, HRG, RAMACL, FOXD3, CDK5RAP3, ZNF277, FOSL1, PIK3CB, SUZ12, DRAXIN, TFAP2C, HGD, RASL11B, PAH, CDH13, FZR1, GNGT1, SLC25A33, HS3ST5, LARS2, NOS3, RC3H1, FOXD4L6, TRIAP1, GAL3ST1, CIB1, E2F3, OR1C1, LPCAT3, SYT5, SETMAR, SLC29A1, PLSCR1, PDPK1, PIK3R1, EFCAB7, S100A13, FAM20A, HGF, PPP2CA, RCC1, IL1B, GREM1, CYLD, PINX1, KL, CCL3L3, ING2, GCM1, PJA1, VAPA, CARD8, MTOR, RAB35, RAB31, CD22, PPP4R3A, TRAPPC6B, SLC9A6, CBL, SAV1, TPMT, PTPDC1, PRKAR1A, TIAM2, KANK4, DCDC2, UTY, CAP1, MEF2C, IFIT5, REV3L, MEIS3, EEF2KMT, RAB3C, USB1, FTHL17, ODC1, CD2AP, SHH, IL12B, HMGCS2, PNOC, CHMP2A, DTX1, CDC42EP2, FMO2, WASHC2C, SEMA3B, PICK1, SRP19, RNPS1, CSRP1, OR2M5, CYP4X1, CYB5A, ZBTB7B, GLI3, FOXP1, CACNA2D3, TEK, RNF135, TMEM87B, HDAC9, TLN1, OPA1, PLXNA3, RHBDD3, CHTF18, NR4A2, IL15, PRL, FCER1G, FOXS1, FGR, MCOLN3, CHP1, IFT56, ELOVL7, EIF4G2, MEP1B, IFIT2, GRB2, SFRP2, CYTH3, HRAS, PI4K2B, SHOX2, PCBP2, STAG1, CYBA, OR2T3, CDON, GNB5, SCG5, PRMT5, PFKFB1, XCL1, DOK7, NPTX1, NME8, CD151, METTL14, MRNIP, RS1, KLHL10, PROM2, MYO18A, GRIP2, MAPT, NDUFA13, VIP, OLFM4, TYK2, HLA-DRB5, RNF180, SVIP, TNFSF12, SLC25A5, RAB7A, HOXB2, IL1RAPL2, PKD1, LDB1, FCGR1A, CD276, DNMT3A, SEPTIN2, RASIP1, INVS, SAE1, NABP2, GRAMD4

Column: peerj-13-20467-s006.xlsx-c5_go_v2023_2_Hs_symbols-Unnamed_206
Genes (821): NCOR1, HRH1, CD84, NRSN1, HSP90AA1, CTSD, TLR9, DRD3, FLNA, SH2D3A, S100A4, SMAD3, COX4I2, FGF2, PBK, NEDD4, IFNA2, PRNP, CHP2, SH3BP1, GRIN1, RHBDF1, GUF1, PDGFRA, CD226, DSCAM, BRSK2, PIK3CA, TIMP3, DAP, IL1B, TESC, IGF1, SULT1E1, DUSP10, SAV1, SCAMP2, METTL3, TBC1D5, PAX8, CBX6, CDK1, CYRIB, CD300A, EXOC7, CCL16, HNRNPA1, HOPX, BMAL1, PARD6A, POU3F4, KCNB1, TAF1, BORCS8, FEZ2, ZDHHC7, EXOSC7, GNAQ, UBE2T, NCBP2, GRAMD1B, ZP3, TSHZ1, VPS18, CGN, GREB1L, WDR1, LRP6, VPS35, TET1, PCDHB2, PPP2CA, CFAP263, DQX1, PGLYRP2, TRPS1, CSF3R, ZNF580, PHB1, ZNF703, FMO4, NOS2, CYP19A1, MYL6, PJA2, MTHFD1, BNIP2, GLG1, TSC1, NCKIPSD, OOEP, E2F4, CYTH4, HDAC6, DUOX2, NLRX1, IL1R1, PGR, PHAX, DGUOK, SYT15, SASS6, NF1, GPR183, CCNI2, BTRC, CDK19, F11R, MCU, WIPI2, CAV3, DDX19B, NTAN1, GPR50, CDCA2, MAP1B, SIRT7, TRPV1, NMNAT2, DAD1, TRPM2, TAF11L14, FLRT3, CFTR, CDKN2B, GAS6, NEK2, MALRD1, SYT4, TLR3, PIK3R1, HLA-DRA, PAK1, IRAK4, H2BC1, TFAP2A, HERC5, NTN4, CEACAM6, EXOC6, RAB34, SLC30A5, MAPT, FOXA2, TTC36, COL1A2, IQGAP1, MPEG1, GEN1, NRCAM, IL4I1, CDK2, GALNT3, USP33, RNLS, NKX3-1, P3H2, TBCEL, COPS4, CAPN7, CYP1B1, TRIB1, KIF18A, TGFB2, SLC5A3, PHLDA3, ITGA2, IKBKB, TWF2, SIDT2, CNGA2, PHACTR4, MAPK14, IFT20, ESRP1, PRDM9, SDE2, MAP2K7, CASP8, DCDC2, LIF, AMPD3, FMN1, SEMA6C, CDH2, MGAT1, HSPD1, MPIG6B, EMILIN1, PRKAB1, KIF13A, H4C11, NOTCH1, IL12RB1, NPEPPS, PIM1, PRMT8, RHOA, TULP3, DLST, MGRN1, SHH, WDPCP, PI4KA, SPP1, PKMYT1, THBS1, DPYSL3, MEOX2, KIAA1755, NR1I2, TBR1, HYAL2, HTT, BEST2, HS3ST6, TBC1D16, CD200, TUBG1, PALM, DNAJB1, DBF4B, SLFN11, SPPL2B, DVL1, CSNK2A2, WRN, NOS1, ATP10B, PPP4R3B, CDKN1B, NR3C1, RIPK2, GCNT1, GPR17, RSPH1, DOCK11, GJC1, FAS, SLC10A3, SOD1, TRAPPC8, DSE, RPS3, RPS6KA3, ERBB4, ORM1, IL16, NNT, CECR2, MSR1, TEC, TSHZ3, H3C15, EIF3A, GABRD, CLK2, EFNA5, CEBPA, HLA-DRB5, RELA, PIM2, HMGN5, SNX4, TUBA8, ST8SIA6, MAP2K1, DOK7, ELL3, KNCN, OR4E1, CDX2, ING3, RAB8A, ENKD1, HIP1R, MINK1, EMILIN3, PKN3, ATF2, CBFA2T2, MGAT4A, PRKCA, RAP1A, IFT70A, SNX27, SRP54, SLC29A2, OMA1, SIX1, SEC22A, TFPT, PPARG, MAPK12, FRMD4B, PSMD9, JAG1, CCN1, PKM, MIPEP, PIK3R2, CADM1, GPM6A, HOXA5, SCAP, GIT1, SLIT1, SCG2, CFAP20, SNRPD3, CDCA8, PRPS2, NLRC5, SSBP3, EFNB3, STAP1, NOVA2, DACT1, PKD2, MDC1, FYN, EZR, VPS54, CDK2AP2, FOXP3, PTPRC, SLC17A5, RNF180, CBR4, TRPM5, CHST4, OSR1, FLNB, KCNN1, DTX2, IKBKG, SWAP70, LILRB2, TNFRSF13B, HAP1, DDX41, GDF10, KCNMA1, B4GALNT1, VCAM1, CEACAM1, CDH23, YES1, SPINT1, CNGA1, KLK5, CXCL1, CTDNEP1, TTN, ZDHHC11, RHO, LMNB2, SCRIB, KLRD1, RUNX2, PAQR5, TLN2, ENDOV, EXOC1, GRIA3, PTGES3, DGAT1, STXBP1, GJA1, ATP9A, DNASE1L2, SYT3, TRIM39, ITGB4, MRM2, TRAF3, KLF10, PLEKHG3, PTN, CYP2U1, CLSTN1, SFRP1, FERMT1, IL21, CC2D1A, FBXO31, DTYMK, PDGFC, PACRG, FLI1, LILRB4, SLC25A6, ELF3, TRO, PLSCR3, MDK, RCC2, MSH6, UBR2, RFNG, PIK3CD, CD300LG, LMO1, PRKN, DDR2, CYP8B1, CCDC66, SYNE1, CALM3, CRCP, ITCH, DUSP11, MACF1, MBL2, ELANE, CREB1, DAPK1, KCNA2, NEUROD1, CYBB, SLC6A12, CXCL9, FGL2, CDK13, INPP5B, GRXCR2, RPS6KB1, ZMPSTE24, FERRY3, RAB24, FLRT2, EFNA4, ERRFI1, TRPC6, PDE12, NRDE2, NCKAP1L, GSK3B, FOXF1, IER3, GRK2, PDE4B, SMAD4, P2RX4, SPINK1, TBC1D26, CAPN8, CREB3L3, UBE2J1, SLC12A8, OPRL1, CCL25, DDRGK1, CHMP1B, THY1, ZBTB7B, FBN1, SART1, JAK2, KLRC4-KLRK1, CYP4Z1, PDE6C, HAX1, RPL27, NOX4, KCNB2, GABRG2, ZDHHC18, ZFPM2, KCNJ6, ENO1, DPM3, PKIA, VSTM4, POM121, TERT, CCN4, PDX1, HPS4, CSDE1, CLU, PTGS2, UBA2, CCL4, KMT2D, METTL16, KCNG2, PDZD11, LEF1, GJC2, FLG, RAB3A, CDK6, PLK3, CYRIA, SYN1, FBXL3, IL4, VCPKMT, LCOR, ZFP36L2, CLTA, TUBA1B, ZBED6, GRID2, GLRX, CNNM4, MMP3, TM9SF2, CPB2, MAPK13, SORBS2, PSG9, KIR3DL1, DRD4, EIF2AK4, DAPK3, USP22, IL18BP, CASP7, HLA-E, PSAPL1, RARG, RBBP5, MYF5, TOM1, PABPC1, PDE3B, BLMH, IL3, SGSM2, SGO2, EPAS1, ZBTB1, MED7, RBBP4, INTS7, SLAMF8, SLC16A3, UGT1A3, DHX36, SLC6A19, GNPTAB, TNMD, SIRT6, YBX3, PPM1A, CBR1, RPS20, OR2M7, SMARCA2, RAB5A, HASPIN, SYT11, SPRY1, VEGFC, HOXB4, IMP4, LEP, TIMP4, LCE1D, IRF1, STAG2, TAF2, OR4A5, BAD, MYO10, NDUFC2, KIF14, NUMA1, STX4, CNTNAP2, FOXO4, KCNA10, PYCARD, EIF4A3, PIP5K1A, HMGCS2, FECH, RNASEL, KIFAP3, STARD7, DHX9, FTCD, CIDEA, FKBP1A, GPS1, ITPKB, DMTN, PPIA, SCP2, CTSC, COXFA4, EIF2S2, VPS11, CXCL6, CLEC4C, SLC6A1, SLC8A1, MPC1L, HFE, FCN3, IREB2, GABPA, SYT1, GDF15, CXCR2, ITGB1, SIRT3, HUWE1, IDH1, GEMIN5, SEPTIN4, CARF, PCK1, TSKU, FBLN1, SLC4A1, MAP1LC3A, KIF23, PLCB4, FBLL1, SMAD7, SESTD1, LRPAP1, CNN3, SYT7, KCTD10, MEF2C, GATA5, UNC13C, FERMT2, VCL, STUB1, PRPF8, EIF3F, CCR5, RANGAP1, CASP3, CDH5, NR0B2, CLTC, CARD9, PPT1, GABRA2, REC8, TNKS, FKBP10, HMGB1, CNOT6, CD53, SHTN1, SEMA3C, PRELID1, DNMT3L, CSRP2, RBP4, DRD2, FOXP2, SS18L1, PLD2, LRP8, IHH, LMO4, KIFC2, MST1R, PER1, CSF1R, ENPP7, LRFN5, SLC16A2, HIPK2, IL15, INTS3, RXRA, SEMA4D, CACNA2D4, SLAMF1, PIK3C2B, CXXC5, ILK, CLEC4E, WDR6, CETN2, IST1, CRADD, GRIN3A, PRKCI, GOLGA4, NSUN3, CRKL, RHOH, RETREG2, CHTF8, CDC42EP3, KLHDC3, KCNA4, CPLX2, MYOM1, GRIK2, XCR1, MICALL2, ZC3H12A, REN, SPC24, CETN1, NOC2L, CAPN3, CCN6, PTPMT1, GUCY1B1, PPP1R12C, RARRES2, POMC, TNFSF13, FOXE1, EGF, PLPP3, TGFBI, NAPEPLD, PKIB, IL33, HDGF, CAPZB, ROR1, SAMD9, ERBB2, SLC31A1, CLEC7A, DTNBP1, DGKQ, SOX9, SOX17, NCS1, OR1D2, QDPR, KRIT1, DCAF12, GATAD2A, TAOK1, LDHAL6B, FZD4, CNN1, OR2T33, TPP1, PHF14, EPHA3, JCAD, KITLG, BID, EPHB1, CCNA2, DNAH5, OFD1, SESN2, TACR1, MECP2, CCDC39, HINT1, FHIT, CHMP2B, SLC46A2, ITGB3, FREY1, MAP1S, SHB, RPL11, LGR4, TMEM150A, PCCA, NAT10, KASH5, PLXNA4, CYP21A2, GOT1, NDUFB2, HSPB1, LDB2, ITGA3, PPP2R1A, MMP14, XCL2, CD28, TMC1, DCUN1D2, COL4A3, EDN3, RFC1, FEZ1, SCNN1A, TRDMT1, SCN5A, NPPC, DLX4, NEK8, CUX2, BLZF1, MEGF10, GUCY2C, TP53, CYB5R1, FIG4, HLA-F, DLL1, DAGLB, PRTN3, HOXA3, NAGLU, SAMM50, RAB3D, FTL, EFEMP1, GRB7, NLGN3, GLI1, DCLRE1B, SNX14, CKMT2, KCNIP3, GABRB1, DAZ1
